Paper: PMC12217014
Gene lists read by software from the paper's tables and supplementary files (Rummagene). Names were converted to human gene symbols, whatever the organism studied; row order is not kept.

Column: 41598_2025_6994_MOESM1_ESM.pdf-21-Abbr
Genes (8): STATH, KITLG, AR, THPO, ATR, PTPRU, FOXK2, PTCHD3
